Paper: PMC7937734
Source: Rummagene, which extracts columns of genes from supplementary tables. Genes are given as human symbols even where the study used another organism, and not in the table's order.

Column: fmed-08-615417.nxml--Related_genes_and_protein
Caption: treatment of related tumors. The functional characteristics of circHIPK3 in cancer are detailed in **Table 2**  The functional characteristics of CircHIPK3 in cancerSphK1, STAT3, CDK4STAT3IGF1FOXM1COL1A1, COL4A1, CDK6WNT1, TCF4, β-cateninc-Myb, FAK, IGF1R, EGFR, YY1FMNL2HPSEELF3ROCK1, CDK6AQP3IGF2BP3WEE1MCL1RASSF1C caspase-3, Bax, Bcl-2, E-Cad, N-Cad, VimentinCXCL13HMGB1/PI3K/AKTc-MYCHIF-1αYY1
Genes (13): HPSE STAT3 FMNL2 FOXM1 RASSF1 ELF3 IGF2BP3 CXCL13 IGF1 AQP3 MCL1 WEE1 YY1
